Paper: PMC12343279
Source: Rummagene, which extracts columns of genes from supplementary tables. Genes are given as human symbols even where the study used another organism, and not in the table's order.

Column: fonc-15-1580858.nxml-Table_1-Gene
Genes (32): ANKK1 BOLA2-SMG1P6 C17orf107 CAVIN4 CTSO DHRS12 DLEC1 DPYSL5 EDA2R EGR3 ERCC6L HPDL KYAT3 LHX2 PARP3 PGK1 PLAT POP1 RAD1 RAD51 RAD54B RUMY3 SHCBP1 SIM2 SRSF5 STAT6 SUV39H2 TARS1 TIMM8A TMEM65 VILL ZUP1
